Paper: PMC9203891
Gene lists read by software from the paper's tables and supplementary files (Rummagene). Names were converted to human gene symbols, whatever the organism studied; row order is not kept.

Column: Table_2.docx-0-AKT1
Caption: OSG were extracted from the GO_ OXIDATIVE_STRESS gene set in Molecular Signatures Database ( **Table S2**)  Click here for additional data file
Genes (435): ZNF580, DUOX1, KCNC2, MAPK9, GNAO1, ATF4, STAT1, MPV17, GATA4, SIRT2, BMP7, ADIPOQ, SESN1, GJB2, XPA, PRNP, MAPKAP1, CAMKK2, AIFM1, EZH2, FOXO3, ECT2, PDK1, PTPRN, ETS1, PDCD10, TOR1A, ERCC2, UCP1, LRRK2, EDN1, CTNNB1, STOX1, NUDT1, DUOX2, LPO, MYEF2, KRT1, SLC8A1, RIPK3, APOE, ALDH3B1, KDM6B, TXN, EPX, ATP13A2, SETX, FBXW7, TRPA1, MGAT3, HYAL1, PRKN, DUSP1, FBXO7, PLK3, AREG, MELK, NDUFA12, CCR7, BCL2, WNT1, GPX5, ZNF622, FOSL1, GPR37, PCNA, CDK2, PYROXD1, GPX6, PPP1R15B, MT-ND5, NEIL1, EGLN1, PAX2, ANGPTL7, P4HB, GSS, C19orf12, MACROH2A1, WRN, RRM2B, PAGE4, PTPRK, STK24, DIABLO, GPX7, ABL1, IMPACT, BAK1, OSER1, GLRX2, CYBB, NCF4, PNKP, RAD52, SESN3, SIN3A, SFPQ, FOS, ALS2, SOD3, BNIP3, TRAF2, NUDT15, ERCC6, APTX, GGT7, BTG1, FABP1, PRDX6, HNRNPD, CYP2E1, CA3, UBE3A, PRKD1, GPX3, TP53INP1, DHFR, PRDX1, GCH1, PDGFRB, LONP1, MSRA, MDM2, MMP9, FER, TXNRD1, MMP3, PRKCD, BAD, BECN1, PLEKHA1, NOL3, APEX1, IDH1, PARP1, FKBP1B, SLC7A11, CD36, MT3, STX2, NOX1, GPR37L1, HDAC6, COA8, LDHA, BMAL1, BRF2, AGAP3, IL6, RELA, SNCA, MEAK7, TMEM161A, AKR1C3, PSEN1, PCGF2, TRAP1, SCGB1A1, STX4, HMOX1, PPP2CB, NR4A3, CDK1, HBA2, IL18RAP, HNRNPM, TLR4, VRK2, S100A7, PRDX3, ROMO1, MAPT, OXR1, TRPC6, FXN, SELENOP, G6PD, MAPK3, SOD1, SDC1, PSMB5, CAT, HSPB1, SMPD3, HDAC2, PLA2R1, SELENOS, ADA, ARNT, PNPT1, RWDD1, BTK, FANCC, MTF1, SESN2, EGFR, HBA1, PDK2, NQO1, GSR, DHCR24, PSIP1, SCARA3, ACOX2, SP1, SIRPA, STC2, CBX8, FANCD2, PARK7, CCNA2, ALAD, PPP5C, ATG7, CASP3, DNM2, TP53, HSPA1A, FZD1, AXL, TAT, ETV5, CCS, RPS3, GUCY1B1, PRKAA1, NOX5, NET1, SOD2, PPARGC1B, BAG5, EIF2S1, CRK, ABCC2, CHD6, PKD2, PRDX4, PAWR, NONO, GPX1, ENDOG, ADAM9, PRDX5, CRYGD, DPEP1, MGST1, IL10, GSKIP, HMOX2, JUN, PRKAA2, SELENON, MAPK8, FUT8, KCNA5, RHOB, PXDN, PDGFRA, PYCR1, HIF1A, RBM11, NR4A2, SELENOK, NME2, ANKZF1, PRKRA, PXN, TPM1, MSRB2, COL1A1, CHRNA4, IPCEF1, MT-ND6, RGS14, PINK1, MCL1, ERO1A, PTGS2, UBQLN1, PTGS1, ADPRS, STAU1, XRCC1, TNFAIP3, SRXN1, DAPK1, ZC3H12A, SLC23A2, NCF2, KEAP1, CCL19, VNN1, GPX8, PPARGC1A, ZNF277, MET, CFLAR, CRYAB, NUDT2, PPIF, GPX4, NDUFB4, ATP2A2, MB, MAP3K5, SGK2, SLC25A24, OGG1, ARL6IP5, FYN, HTRA2, NME8, SZT2, ETFDH, RBPMS, TLR6, ATRN, ATP7A, LANCL1, NCF1, PRR5L, MT-CO1, CYGB, TXNRD2, HAO1, ARG1, EEF2, MCTP1, ANXA1, PRDX2, GPX2, PRODH, CHUK, RGN, NOS3, NDUFS8, MMP14, TBC1D24, STK26, ERCC1, MICB, CAPN2, FGF8, MTR, PTK2B, CYBA, TNF, GCLC, PENK, ERCC8, AIF1, STAT6, MMP2, PDLIM1, RNF112, PXDNL, PML, TRPM2, GCLM, NFE2L1, CYP1B1, TXNIP, TPO, RIPK1, UCP3, ABCD1, APP, CD38, MBL2, CLN8, TREX1, NAPRT, FOXO1, MAPK7, TSC1, HP, SRC, APOA4, DHRS2, CYCS, HBB, RACK1, STK25, MYB, MPO, MT-ND3, ATOX1, KLF2, DGKK, LCN2, HGF, REST, ERCC6L2, LIAS, ADNP2, NCOA7, SIRT1, SIGMAR1, PON2, NDUFA6, PYCR2, PSAP, MAPK1, CPEB2, PDE8A, JAK2, FBLN5, UCN, MAPK13, ERCC3, STAR, KLF4, EPAS1, MSRB3, MT-ND1, VKORC1L1, KPNA4, OXSR1, MAP1LC3A, HSF1, HYAL2, ANKRD2, AQP1, NDUFS2, GSTP1, PDGFD, INS, TXN2, APOD, NOX4, HSPA1B, WNT16, NFE2L2, NME5
